Paper: PMC3232677
Gene lists read by software from the paper's tables and supplementary files (Rummagene). Names were converted to human gene symbols, whatever the organism studied; row order is not kept.

Column: v1.xml-Table_5-Correlation_betweenGABA_autoradiography_and; v1.xml-Table_6-Unnamed_0
Genes (6): ARC, DAO, NTS, GDF15, GC, ARFGAP2
